Paper: PMC8965770
Source: Rummagene, which extracts columns of genes from supplementary tables. Genes are given as human symbols even where the study used another organism, and not in the table's order.

Column: mmc2.xlsx-Sheet1-Unnamed_3
Caption: genes encoding RBP and splicing factors were selected by gene ontology terms in AmiGO (**Table S2**)  Table S2. Genes encoding RBP and splicing factors selected by gene ontology terms in AmiGO
Genes (393): ELAVL2, SNRPB2, EIF4A3, FIP1L1, WDR83, NCBP2, RNF113A, SLU7, SNRPC, TSLIG3B, BUD13, HABP4, BUD31, NCBP2L, RBM20, CASC3, SCAF1, MYOD1, KHSRP, CLK2, U2AF1L4, HNRNPA0, CLASRP, RRAGC, PSIP1, AQR, PRP4K, TSEN15, SRPK2, SAP18, SNRNP70, THOC6, SNIP1, XAB2, DDX5, SF3B4, POLR2A, ARL6IP4, SUPT6H, PRPF3, SMN1, POLR2C, SRSF5, SMNDC1, HNRNPH3, DDX17, SRSF6, IK, CELF6, ELAVL1, SART1, PPP2R1A, LSM1, SRSF3, RBM5, NCBP1, HNRNPD, HNRNPH2, CD2BP2, PTBP2, PTBP1, CDC5L, TSEN2, DDX46, PRPF18, PCF11, LUC7L3, PNN, GEMIN7, SRRM2, PRCC, ISY1, YBX1, RBFOX3, CSTF1, HTATSF1, TSEN34, PRPF31, SREK1, U2AF2, SNW1, TSLIG1, DHX9, CELF5, LSM5, PRPF6, TSLIG2, POLR2B, SUGP2, SF3A2, CWC15, RBM17, SRSF7, THOC1, CDK13, HNRNPC, HNRNPA1, TMBIM6, RBMX, SCAF11, USP39, CPSF4, KHDRBS2, WBP11, WDR33, SRPK1, NSRP1, SFSWAP, ZNF326, ACIN1, CRNKL1, RBMY1C, MFAP1, YTHDC1, RBM38, PABPC1, KHDC4, FMR1, CSTF3, ZBTB7A, TTF2, PRPF4, HNRNPUL1, RNPC3, SRRM4, ZMAT5, RBM8A, HNRNPL, SNRPD1, NOL3, PHF5A, HNRNPA3, POLR2E, DDX39B, SCAF8, USP49, MBNL1, CIRSR, SON, HSPA1A, METTL3, CELF3, PTBP3, RNPS1, PPP2CA, SCNM1, CPSF1, SETX, HNRNPF, DHX35, CPSF7, PPP4R2, SNRNP25, STRAP, SNUPN, POLR2I, SF3B5, PPIL3, CACTIN, HNRNPH1, CHERP, PRPF38A, SRSF10, HNRNPA1L2, PRPF8, RPS13, MBNL3, UPF3B, WTAP, PQBP1, HMX2, USB1, NUDT21, CLNS1A, PCBP1, SRSF4, SUGP1, SF3A1, PPWD1, METTL16, PRPF40A, PRPF19, RBM42, SF3B2, MBNL2, THRAP3, THOC7, CPSF3, NOVA2, RALY, RBFOX2, TARDBP, DDX42, CWC22, SNRPE, LSM10, CDC40, PIK3R1, LSM6, ZPR1, PPARGC1A, CPSF2, TXNL4A, ESRP1, SRRM1, RBM4, SNRNP27, RBMXL1, FRG1, PPIH, RSRC1, PPIE, THOC3, RBM24, POLR2L, GTF2F1, DDX23, RBM15B, TIA1, TFIP11, CELF2, MPHOSPH10, AFF2, SF3B3, QKI, AKAP17A, MAGOHB, STH, CCAR1, CLK3, CLK4, GPATCH1, SNRPB, POLR2D, REST, HNRNPM, METTL14, DHX8, RBM22, SREK1IP1, TXNL4B, LSM3, GEMIN8, SYNCRIP, POLR2K, SNRNP40, PABPN1, PRMT7, SYF2, SRRT, WBP4, DNAJC8, WDR77, U2AF1, HNRNPLL, POLR2F, DDX41, ARB2A, DDX39A, IVNS1ABP, CLP1, SYMPK, SNRPD2, CSTF2T, SNRPN, RBM28, HSPA8, SNU13, SRSF9, PPP1R8, FUS, SLC39A5, KDM1A, ZMAT2, PPIG, PRPF38B, DHX16, ZNF638, NONO, CSTF2, GEMIN2, PRDX6, PRPF40B, CELF1, CCAR2, ZRSR2, ZCCHC8, DDX1, U2SURP, RBM15, AKAP8L, RBMX2, DCPS, POLR2J, LGALS3, SRSF12, PDCD7, BRDT, SNRNP48, RPS26, NUP98, SMU1, THOC5, SNRPA, SRSF11, GPKOW, RTCB, TRA2B, SFPQ, PUF60, SF3A3, SNRPF, LSM8, BCAS2, LSM2, HNRNPA2B1, DBR1, RBM25, KHDRBS1, HNRNPR, ERN1, DHX15, PPIL1, TRA2A, TSEN54, TGS1, PAPOLA, LSM4, POLR2H, GEMIN5, CELF4, DDX47, HNRNPK, FASTK, C1QBP, DHX38, ECD, ZCRB1, DDX20, TRPT1, AHNAK, ESRP2, PPP1R9B, EFTUD2, USP4, THOC2, SNRPA1, RBM39, CWC27, SF3B6, SRSF1, MAGOH, WT1, SNRPG, RBM10, GCFC2, CDK12, ALYREF, PCBP2, SNRNP35, SNRPD3, RRP1B, RP9, RBMY1A1, GEMIN4, POLR2G, PRMT5, GEMIN6, SF1, GTF2F2, ZC3H13, DYRK1A, CWC25, CTNNBL1, PLRG1, SMN2, IWS1, SNRNP200, RBM11, KHDRBS3, RBFOX1, HNRNPU, ZRANB2, SART3, CLK1, EXOSC10, RBMY1B, ZNF830, LSM7, SF3B1, JMJD6, NOVA1, SRSF2
